Gene lists read by software from the paper's tables and supplementary files (Rummagene). Names were converted to human gene symbols, whatever the organism studied; row order is not kept.

Genes (33): SLC7A5, EHD4, SVIL, TTC22, MRTFB, SH3BP4, TSPAN18, KCNAB3, EDAR, RBM4, MED16, LMF1, TBC1D16, VMP1, HDAC4, CDHR2, EIPR1, NPC1, ZC3H3, FER1L6, PARP4, CHST12, SMAD7, TECPR2, DIP2C, MAP3K11, VWA8, PLAAT4, AOPEP, NAA25, AMFR, CSNK1G1, SH3RF3
Column: pone.0204371.s007.xlsx-Лист1-Unnamed_4
Caption: KIRP model list of correlated sites.(XLSX)  Click here for additional data file

Genes (31): LPAR5, ITK, IL1B, APCS, EHBP1L1, CAMTA1, MRPS22, HAPLN2, CNR2, RIMBP2, GNG7, KNDC1, REG1B, EFNA3, AIP, BLVRB, ZAP70, TMEM132D, ADISSP, MCC, SLAMF6, DNER, EMP3, OR14J1, ANO2, C8orf34, FKBP8, CDH13, SECTM1, NUDT17, NMU
Column: pone.0204371.s008.xlsx-Лист1-Unnamed_4
Caption: BLCA model list of correlated sites.(XLSX)  Click here for additional data file

Genes (134): HPCAL4, AGRN, ZFP64, SOSTDC1, CCDC181, SCGB3A1, CRACDL, GIPC2, PARP15, KCNJ12, VSIG10L, PAX5, RHCG, EGFLAM, SLC4A11, SKI, RXRA, PKNOX2, AOX1, SIX3, TXNRD1, ADAM11, SPATS1, SLC6A3, SYT7, KLK13, SLC16A2, ALOX5, B3GNT8, GDF15, DOCK2, PRDM14, TMC2, DMRTA2, FGF18, RND2, OR4K2, CLEC14A, FBXO30, IL17RD, RGS20, ADCY4, ZNF154, CCDC154, MAPK15, CAVIN1, TIMP2, MARCHF3, HOXC8, SERPINB1, ANKRD33B, HLA-DOA, CFAP90, RASSF2, ACSF2, GNA12, CRYM, SHF, CPLX1, NADK, FOXD4, FAM110B, SEMA6C, CCDC74B, PGLYRP2, SALL2, ARHGAP40, ZNF808, HIF3A, HAPLN3, SND1, PLEKHA6, PODN, KIFC2, DPYS, TCAF1, BMPER, HLF, FRMD6, SOX8, NR2E1, PFKP, ALDH1L1, RARA, CHST11, C14orf180, TBC1D1, PACSIN3, TRIP6, ASIC2, FEV, DHRS4L2, NHS, RASGEF1A, EBF3, CYBA, HOXC4, SHANK2, GDAP1L1, BICDL2, B4GALNT3, GCM2, RARG, HLA-G, ZDHHC24, HFE, ARL3, ADCY1, P4HB, RARRES2, CRABP2, BMP7, TFAP2B, TLX1, PON3, GSTP1, PTPRG, TAMALIN, ETNK2, NKX3-2, TMEM106A, FERD3L, TRPM4, ARL4C, QTGAL, HLA-A, JSRP1, SLC38A2, B3GNT7, GPRC5B, LHX1, DTX4, SLC17A9, EPHA10
Column: pone.0204371.s005.xlsx-Лист1-Unnamed_4
Caption: However, such correlated sites can be as informative as individual sites from the model (**S4 Table**)  PRAD model list of correlated sites.(XLSX)  Click here for additional data file

Paper: PMC6214495
